Gene lists read by software from the paper's tables and supplementary files (Rummagene). Names were converted to human gene symbols, whatever the organism studied; row order is not kept.

Genes (9): POU5F1, NANOG, NCAM1, STAT1, TBP, CDH5, IL10, HPRT1, STAT3
Column: 42003_2025_9433_MOESM1_ESM.pdf-7-Gene_name

Paper: PMC12873127
